Paper: PMC4414430
Gene lists read by software from the paper's tables and supplementary files (Rummagene). Names were converted to human gene symbols, whatever the organism studied; row order is not kept.

Column: 13000_2015_Article_263.nxml--Unnamed_0
Caption: and 4. In different regulatory network, the number of target DEGs varied widely (Table **5**)  Degree of transcriptional factors (TF) in regulatory networksCNTN2STAT5BFOXA3FOXF2GATA2SMAD6
Genes (6): SMAD6 GATA2 FOXA3 CNTN2 FOXF2 STAT5B

Column: 13000_2015_Article_263.nxml--Unnamed_2
Caption: and 4. In different regulatory network, the number of target DEGs varied widely (Table **5**)  Degree of transcriptional factors (TF) in regulatory networksCNTN2STAT5BFOXA3FOXF2GATA2SMAD6
Genes (10): IRF7 RTP4 IFIT1 IFIT3 ISG15 STAT1 RSAD2 RIGI MX1 IFI35

Column: 13000_2015_Article_263.nxml--Unnamed_4
Caption: and 4. In different regulatory network, the number of target DEGs varied widely (Table **5**)  Degree of transcriptional factors (TF) in regulatory networksCNTN2STAT5BFOXA3FOXF2GATA2SMAD6
Genes (9): STAT1 IRF7 ISG15 ASPM KIF2C TOP2A CENPF RIGI IFIT1

Column: 13000_2015_Article_263.nxml--Unnamed_6
Caption: and 4. In different regulatory network, the number of target DEGs varied widely (Table **5**)  Degree of transcriptional factors (TF) in regulatory networksCNTN2STAT5BFOXA3FOXF2GATA2SMAD6
Genes (10): ALPL CDH1 CCND1 CD44 MMP9 MYC COL1A2 TSPO FGF2 TP53

Column: 13000_2015_Article_263.nxml--Unnamed_8
Caption: and 4. In different regulatory network, the number of target DEGs varied widely (Table **5**)  Degree of transcriptional factors (TF) in regulatory networksCNTN2STAT5BFOXA3FOXF2GATA2SMAD6
Genes (10): RAC1 CDH1 CCND1 TP53 CD44 CDK1 FN1 GAPDH IL6 TSPO
